Paper: PMC12467828
Gene lists read by software from the paper's tables and supplementary files (Rummagene). Names were converted to human gene symbols, whatever the organism studied; row order is not kept.

Column: biomimetics-10-00557.nxml-Table_1-Function; biomimetics-10-00557.nxml-Table_2-Function
Genes (10): F2, F11, ATP5PF, F12, F8, F9, F10, F5, F3, F7
